Paper: PMC12580432
Gene lists read by software from the paper's tables and supplementary files (Rummagene). Names were converted to human gene symbols, whatever the organism studied; row order is not kept.

Column: 10565_2025_10093_MOESM2_ESM.docx-1-Antibodies
Genes (13): ALKBH5 CDKN2A HNRNPA2B1 MAP1LC3A METTL3 MMP3 MMP9 NPLOC4 RBM15 RBM15B RNF41 YTHDC1 YTHDF2
